Paper: PMC13786258
Source: Rummagene, which extracts columns of genes from supplementary tables. Genes are given as human symbols even where the study used another organism, and not in the table's order.

Column: ao6c07655_si_001.pdf-4-节点
Genes (13): SRC, MMP9, MMP2, GSK3B, PPARG, CDK2, KDR, PTGS2, APP, EGFR, MTOR, BCL2, TNF

Column: ao6c07655_si_001.pdf-4-节点_1
Genes (12): F2, AURKB, ESRRA, RXRA, CD38, CA4, CTSL, TTR, BCAR1, PLA2G2A, CA2, RPS6KA3

Column: ao6c07655_si_001.pdf-5-MAPKS14
Genes (37): AR, ACHE, ESR2, TERT, MMP3, AXL, XDH, CTSB, FLT3, PTK2, MAOB, INSR, ALK, ALOX5, SNCA, MAOA, NTRK2, KIT, PIK3CG, MAPT, CDK6, IL2, TYR, CA9, NOS2, MET, MPO, TOP2A, ABCG2, GRM5, PLG, PGF, SYK, BCHE, NOX4, CDK5, ADORA2A

Column: ao6c07655_si_001.pdf-5-SHBG
Genes (28): CA7, KLK2, CA6, POLB, ADRA2A, CCNB3, MYLK, AVPR2, PYGL, GRM2, CAMK2B, CA3, AHR, CA5B, TNKS2, PFKFB3, STS, CA5A, NMUR2, PDE5A, PGD, DRD4, NQO2, MPG, ADRA2C, ADORA3, PTPRS, SLC5A2
